Paper: PMC11257892 (part 1 of 2)
Gene lists read by software from the paper's tables and supplementary files (Rummagene). Names were converted to human gene symbols, whatever the organism studied; row order is not kept.

Column: Table_1.xlsx-S1-Supplementary_Table_S1_F-values_of_all_IVs
Genes (1629): A1BG, AARSD1, ABHD14B, ACAA1, ACADM, ACADSB, ACAN, ACE, ACHE, ACOT13, ACOX1, ACP1, ACP5, ACRBP, ACRV1, ACTA2, ACVRL1, ACY1, ACY3, ACYP1, ADA, ADA2, ADAM12, ADAM8, ADAM9, ADAMTS1, ADAMTS13, ADAMTS15, ADAMTS16, ADAMTS4, ADAMTS8, ADAMTSL2, ADAMTSL4, ADAMTSL5, ADD1, ADGRD1, ADGRE1, ADGRE2, ADGRE5, ADGRG1, ADH1B, ADH4, ADIPOQ, ADM, AFM, AFP, AGER, AGR2, AGRN, AGRP, AGXT, AHCY, AHNAK, AHNAK2, AIF1, AIF1L, AKAP12, AKR1C4, AKR7L, AKT3, ALCAM, ALDH1A1, ALDH5A1, ALPP, AMBN, AMBP, AMFR, AMIGO1, AMIGO2, AMOTL2, AMPD3, AMY1A, AMY1B, AMY1C, AMY2A, AMY2B, ANG, ANGPT1, ANGPT2, ANGPTL1, ANGPTL2, ANGPTL3, ANGPTL4, ANGPTL7, ANKMY2, ANPEP, ANXA10, ANXA11, ANXA3, ANXA4, ANXA5, AOC1, AP1G2, AP3B1, APBB1IP, APCS, APEX1, APOA1, APOA2, APOA4, APOC1, APOD, APOF, APOH, APOL1, APP, APPL2, APRT, ARB2A, AREG, ARFIP1, ARG1, ARG2, ARHGAP25, ARHGAP45, ARHGEF10, ARHGEF5, ARL2BP, ARSA, ARSB, ART3, ART5, ASAH1, ASGR1, ASGR2, ASPN, ASPSCR1, ASRGL1, ATOX1, ATP5IF1, ATP6V1G2, ATRAID, ATXN10, ATXN2L, ATXN3, AXIN1, AXL, AZU1, B4GALT1, B4GAT1, BACC1, BACH1, BAG3, BAIAP2, BAMBI, BANK1, BCAM, BCAN, BCAT1, BCL2, BCL2L15, BCR, BGLAP, BID, BIN2, BLVRB, BMP10, BMP6, BMPER, BNIP3L, BOC, BOLA1, BPIFA2, BPIFB1, BPIFB2, BSG, BST2, BTC, BTD, BTN1A1, BTN2A1, C19orf12, C1QA, C1QL2, C1QTNF1, C1QTNF5, C1QTNF6, C1R, C1RL, C1S, C1orf56, C2, C2CD2L, C2orf69, C3, C4BPB, C5, C6orf58, C7, C9, CA1, CA11, CA12, CA13, CA14, CA2, CA3, CA4, CA9, CACNB3, CACYBP, CALB1, CALB2, CALCA, CALCB, CALCOCO1, CALCOCO2, CAMKK1, CANT1, CAPS, CARHSP1, CASP1, CASP10, CASP3, CASP7, CASP8, CASP9, CAT, CBLIF, CBLN4, CBS, CC2D1A, CCDC134, CCDC50, CCDC80, CCL11, CCL13, CCL14, CCL15, CCL17, CCL19, CCL2, CCL20, CCL21, CCL22, CCL26, CCL27, CCL28, CCL3, CCL4, CCL5, CCL7, CCN1, CCN2, CCN3, CCN4, CCN5, CD101, CD14, CD160, CD164, CD177, CD200, CD207, CD209, CD22, CD226, CD244, CD248, CD27, CD274, CD28, CD2AP, CD300A, CD300C, CD300E, CD300LG, CD302, CD34, CD36, CD38, CD4, CD40, CD46, CD5, CD55, CD58, CD59, CD5L, CD63, CD69, CD7, CD72, CD74, CD79B, CD80, CD83, CD84, CD86, CD8A, CDC27, CDCP1, CDH1, CDH15, CDH17, CDH2, CDH23, CDH3, CDH5, CDHR1, CDHR2, CDKN1A, CDNF, CDON, CEACAM1, CEACAM16, CEACAM19, CEACAM20, CEACAM5, CEACAM6, CEACAM8, CEBPB, CELA2A, CELA3A, CELSR2, CEMIP2, CEP112, CEP152, CEP170, CEP20, CEP43, CEP85, CERT1, CES1, CES2, CES3, CETN3, CFB, CFD, CFH, CFHR5, CFI, CGA, CGB3, CGB5, CGB8, CHAC2, CHAD, CHCHD10, CHCHD6, CHGA, CHL1, CHLSN, CHMP1A, CHMP6, CHRDL2, CIAPIN1, CILP, CKAP4, CKMT1A, CKMT1B, CLEC11A, CLEC12A, CLEC14A, CLEC1A, CLEC1B, CLEC3B, CLEC4G, CLEC4M, CLEC5A, CLIC5, CLIP2, CLMP, CLSTN2, CLU, CNDP1, CNP, CNPY4, CNTN1, CNTN3, CNTN4, CNTN5, CNTNAP4, COCH, COL15A1, COL18A1, COL1A1, COL24A1, COL3A1, COL4A1, COL5A1, COL6A3, COL9A1, COLEC12, COMMD1, COMP, COMT, COQ7, CPA1, CPA2, CPB1, CPE, CPM, CPOX, CPQ, CPXM1, CR1, CR2, CRACR2A, CRADD, CREG1, CRELD2, CRH, CRIM1, CRIP2, CRNN, CRTAM, CRYBB1, CRYM, CRYZL1, CSF1, CSF1R, CSF2, CSF3, CSF3R, CSPG4, CSRP3, CST3, CST6, CTBS, CTF1, CTHRC1, CTRC, CTRL, CTSD, CTSE, CTSF, CTSL, CTSO, CTSS, CTSV, CTSZ, CWC15, CX3CL1, CXADR, CXCL10, CXCL11, CXCL12, CXCL13, CXCL14, CXCL16, CXCL17, CXCL5, CXCL8, CXCL9, CYB5R2, CYTL1, DAAM1, DAG1, DAPK2, DAPP1, DARS1, DBI, DBN1, DBNL, DCBLD2, DCC, DCN, DCTD, DCTPP1, DCXR, DDAH1, DDC, DDHD2, DDR1, DDT, DEFA1, DEFA1B, DEFB104A, DEFB104B, DEFB4A, DEFB4B, DGCR6, DHRS4L2, DKK1, DKK3, DKK4, DLL1, DMP1, DNAJA4, DNAJB1, DNAJB14, DNAJB6, DNAJC21, DNAJC6, DNER, DNM1, DNMBP, DNPH1, DOC2B, DOK2, DPEP2, DPP10, DPP4, DPP6, DPP7, DPT, DPY30, DRAXIN, DRC8, DSC2, DSCAM, DSG2, DSG3, DSG4, DTD1, DTNB, DTX3, DTYMK, DUSP29, DXO, DYNLT1, EBAG9, EBI3, ECE1, ECHDC3, ECHS1, ECI2, EDAR, EDDM3B, EDF1, EDIL3, EDN1, EFCAB14, EFEMP1, EFHD1, EFNA1, EGF, EGFL7, EGFLAM, EGFR, EGLN1, EHBP1, EHD3, EIF2AK2, EIF2AK3, EIF4B, EIF4G3, ELN, ELOA, ENAH, ENDOU, ENG, ENO1, ENO2, ENO3, ENPEP, ENPP2, ENPP6, ENTPD2, ENTPD5, ENTPD6, ENTR1, EPGN, EPHA1, EPHA2, EPHA4, EPHB4, EPHB6, EPHX2, EPO, EPPK1, EPS8L2, ERBB2, ERBB3, ERBB4, ERC2, ERI1, ERMAP, ERN1, ERP44, ESAM, ESM1, ESYT2, EVI5, EXTL1, EZR, F10, F11, F11R, F13B, F2, F2R, F3, FABP1, FABP2, FABP3, FABP4, FABP6, FABP9, FADD, FAM13A, FAM171B, FAM20A, FAM3C, FAM3D, FAP, FAS, FASLG, FBLN2, FBN2, FBP1, FCAMR, FCER1A, FCER2, FCN1, FCRL1, FCRL5, FDX1, FES, FETUB, FGA, FGF21, FGF23, FGFBP1, FGFBP3, FGFR2, FGR, FHIT, FIS1, FKBP1B, FKBP5, FKBP7, FKBPL, FLT3, FLT3LG, FLT4, FN1, FNDC1, FOLH1, FOLR1, FOLR2, FOXJ3, FOXO1, FRZB, FSHB, FST, FSTL1, FSTL3, FTCD, FUCA1, FUOM, FURIN, FXN, FXYD5, GAL, GALNT10, GALNT2, GALNT3, GALNT5, GALNT7, GART, GAS2, GAS6, GATD3, GBP1, GBP2, GCHFR, GCLM, GCNT1, GDF15, GDNF, GFAP, GFER, GFRA1, GFRA2, GFRA3, GFRAL, GGACT, GGCT, GGH, GGT1, GGT5, GHRL, GIMAP8, GIP, GIPC2, GIPC3, GIT1, GLB1, GLO1, GLRX5, GLT8D2, GMFG, GMPR, GMPR2, GNAS, GNPDA1, GNPDA2, GOLGA3, GOLM2, GORASP2, GOT1, GP1BA, GP1BB, GP2, GP5, GP6, GPA33, GPC1, GPHA2, GPIHBP1, GPNMB, GPR158, GPR15LG, GPRC5C, GRAP2, GRHPR, GRIK2, GRK5, GRN, GRP, GRPEL1, GSN, GSR, GSTA1, GSTA3, GSTM4, GSTP1, GUCA2A, GUSB, GZMA, GZMB, GZMH, HAGH, HAVCR2, HBEGF, HBQ1, HCLS1, HDGFL2, HEBP1, HEG1, HEXIM1, HGF, HGFAC, HIP1, HIP1R, HLA-E, HMBS, HMOX1, HMOX2, HPCAL1, HPGDS, HPSE, HRC, HS1BP3, HS3ST3B1, HS6ST1, HSPA1A, HSPA2, HSPB6, HSPG2, HYAL1, HYOU1, ICAM1, ICAM2, ICAM3, ICAM4, ICOSLG, IDI2, IDO1, IFI30, IFIT3, IFNAR1, IFNG, IFNGR1, IFNL1, IFNLR1, IGDCC4, IGF1R, IGF2R, IGFBP1, IGFBP2, IGFBP4, IGFBP6, IGFBP7, IGFBPL1, IGHMBP2, IGSF21, IGSF3, IGSF8, IGSF9, IL10, IL10RA, IL12RB1, IL15RA, IL16, IL17C, IL17D, IL17F, IL18, IL18BP, IL19, IL1R1, IL1RN, IL20RB, IL22, IL22RA1, IL27, IL32, IL36A, IL36G, IL36R, IL4R, IL5RA, IL6ST, IL7, IMMT, IMPA1, ING1, INHBB, INPP1, INPP5D, INSL4, INSL5, IPCEF1, IQGAP2, ISLR2, ISM1, IST1, ITGA11, ITGA5, ITGA6, ITGAL, ITGAM, ITGAV, ITGB2, ITGB5, ITGB6, ITGB7, ITGBL1, ITIH1, ITIH3, ITIH4, ITIH5, ITPR1, JAM2, JAM3, JPT2, KAZALD1, KDR, KEL, KHK, KIAA0319, KIFBP, KIR2DL3, KIRREL2, KIT, KITLG, KLK11, KLK13, KLK14, KLK3, KLK4, KLK6, KLK7, KLK8, KLKB1, KLRD1, KLRF1, KRT18, KRT19, KRT5, KYAT1, KYNU, LACRT, LACTB2, LAG3, LAMA4, LAMP1, LAMP3, LAP3, LAT, LAT2, LATS1, LAYN, LBP, LCAT, LDLRAP1, LEP, LEPR, LGALS1, LGALS3BP, LGALS4, LGALS7, LGALS7B, LGALS8, LGALS9, LGMN, LHB, LHPP, LIF, LIFR, LILRA5, LILRB4, LIPF, LMNB1, LMNB2, LMOD1, LONP1, LPCAT2, LPL, LPO, LRCH4, LRIG3, LRPAP1, LRRC25, LRRC38, LRRFIP1, LRTM2, LSP1, LTA4H, LTB, LTBP2, LTBP3, LTBR, LUZP2, LXN, LY6D, LY96, LYAR, LYPD3, LYPD8, LYSMD3, LYVE1, LYZL2, LZTFL1, MAD1L1, MAMDC2, MAMDC4, MAN1A2, MANF, MAP2, MAP2K1, MAP4K5, MAPK13, MAPK9, MAPKAPK2, MARCO, MARS1, MASP1, MATN2, MAVS, MAX, MB, MCAM, MCEE, MCEMP1, MCFD2, MDH1, MDK, MECR, MEGF10, MEGF11, MEGF9, MELTF, MEP1A, MEPE, MERTK, MESD, MET, METAP1D, MFAP4, MFGE8, MGLL, MGMT, MIA, MICALL2, MIF, MILR1, MINDY1, MINK1, MITD1, MLN, MME, MMP1, MMP10, MMP13, MMP7, MMP8, MMP9, MMUT, MNDA, MOCS2, MOG, MPHOSPH8, MPI, MPO, MRC1, MRI1, MSR1, MSRA, MTHFD2, MTR, MTUS1, MUC13, MUC16, MUC2, MVK, MXRA8, MYBPC2, MYO9B, MYOC, MYOM2, MYOM3, MZB1, NAA80, NADK, NAGA, NAGK, NAGPA, NAMPT, NAP1L4, NAPRT, NBL1, NCAM1, NCAN, NCR1, NCR3LG1, NCS1, NECTIN1, NECTIN2, NECTIN4, NELL1, NELL2, NEO1, NEXN, NFASC, NFATC1, NFE2, NFKB1, NFKBIE, NFU1, NHERF1, NHERF2, NHLRC3, NID1, NINJ1, NIT1, NIT2, NME3, NMNAT1, NOMO1, NOS1, NOS2, NOS3, NOTCH1, NOTCH2, NOTCH3, NPC2, NPDC1, NPHS1, NPL, NPPB, NPPC, NPTX1, NPTX2, NPTXR, NPY, NRCAM, NRP1, NRP2, NRTN, NSFL1C, NT5C, NT5C3A, NTF3, NTRK2, NTRK3, NUB1, NUCB2, NUDT16, NUDT2, NUDT5, NUMB, NXPH3, OCLN, ODAM, OGA, OGFR, OLR1, OMD, OMG, OMP, OPLAH, OPTC, ORM1, OSTN, OTOA, OXCT1, P4HB, PACS2, PADI2, PADI4, PAFAH2, PAG1, PALM, PALM2AKAP2, PAM, PAMR1, PAPPA, PARD3, PARK7, PARP1, PAXX, PBXIP1, PCBD1, PCBP2, PCDH1, PCDH12, PCDH17, PCDH7, PCDH9, PCDHB15, PCOLCE, PCSK7, PCSK9, PDCD1, PDCD5, PDE5A, PDGFC, PDGFRA, PDIA3, PDIA4, PDIA5, PDLIM7, PDZD2, PDZK1, PEAR1, PEBP1, PECAM1, PECR, PENK, PEPD, PER3, PFKFB2, PGA4, PGD, PGF, PGLYRP1, PGLYRP4, PHACTR2, PHLDB1, PHYKPL, PI16, PI3, PIBF1, PIGR, PIK3AP1, PIK3IP1, PKD1, PKD2, PKLR, PKN3, PLA2G10, PLA2G15, PLA2G1B, PLA2G4A, PLA2G7, PLAT, PLAU, PLAUR, PLCB2, PLEKHO1, PLG, PLIN3, PLPBP, PLSCR3, PLTP, PLXDC1, PLXDC2, PLXNA4, PMM2, PMS1, PMVK, PNLIPRP1, PNMA1, PODXL, PODXL2, POMC, PON3, POSTN, PPCDC, PPIE, PPL, PPM1F, PPP1R14A, PPP1R14D, PPP2R5A, PRAP1, PRCP, PRDX1, PRDX2, PRDX3, PRDX5, PRDX6, PRELP, PRG2, PRG3, PRKAB1, PRKAR2A, PRKD2, PRKG1, PRND, PROC, PROCR, PROK1, PROS1, PRRT3, PRSS2, PRSS22, PRSS27, PRSS8, PRTFDC1, PRTG, PRTN3, PSAP, PSMD9, PSME1, PSME2, PSMG4, PSRC1, PSTPIP2, PTGDS, PTGES2, PTGR1, PTH1R, PTK7, PTN, PTPRB, PTPRC, PTPRF, PTPRK, PTPRM, PTPRN2, PTPRR, PTPRS, PTPRZ1, PTS, PTX3, PVALB, PXDNL, PYDC1, PYY, PZP, QDPR, QPCT, QSOX1, RAB11FIP3, RAB2B, RAB44, RAB6A, RABEP1, RABEPK, RABGAP1L, RAD23B, RALB, RALY, RAPGEF2, RARRES2, RASSF2, RBKS, RBM17, RBP1, RBP2, RBP7, RBPMS2, RECK, REEP4, REG1A, REG1B, REG3A, REG3G, REG4, RELT, REN, RET, RETN, RGMA, RGMB, RHOC, RIDA, RIGI, RILPL2, RLN2, RNASE1, RNASE3, RNASE4, RNASE6, RNASEH2A, RNASET2, RNF149, RNF43, ROBO1, ROBO2, ROBO4, ROR1, RPE, RRM2, RRM2B, RSPO1, RSPO3, RTBDN, RTN4IP1, RTN4R, RWDD1, S100A11, S100A12, S100A13, S100A14, S100A16, S100A3, S100A4, S100P, SAA4, SAMD9L, SAT2, SAXO6, SCAMP3, SCARA5, SCARB2, SCARF1, SCARF2, SCG2, SCGB1A1, SCGB3A1, SCGB3A2, SCGN, SCLY, SCP2, SCPEP1, SCRG1, SCRN1, SCT, SDC1, SDC4, SDCCAG8, SDHB, SEL1L, SELE, SELENOP, SELL, SELP, SELPLG, SEMA3F, SEMA4D, SEMA6C, SEMA7A, SEPTIN8, SEPTIN9, SERPINA1, SERPINA3, SERPINA5, SERPINA6, SERPINA9, SERPINB1, SERPINB5, SERPINB6, SERPINB9, SERPINC1, SERPIND1, SERPINE1, SERPINF1, SERPINF2, SERPING1, SERPINH1, SERPINI1, SERPINI2, SESTD1, SETMAR, SEZ6, SEZ6L, SEZ6L2, SF3B4, SFRP1, SFRP4, SFTPA1, SH2B3, SH3BP1, SH3GLB2, SHBG, SHH, SHISA5, SHPK, SIAE, SIGLEC1, SIGLEC10, SIGLEC6, SIGLEC7, SIL1, SIRT2, SKAP1, SLA2, SLAMF1, SLAMF6, SLC16A1, SLC27A4, SLC39A14, SLC4A1, SLIT2, SLITRK1, SLITRK6, SLMAP, SLURP1, SMAD3, SMARCA2, SMOC1, SMOC2, SMPD1, SMPD3, SNAP25, SNAP29, SNED1, SNX15, SNX18, SNX2, SNX9, SOD1, SOD2, SOD3, SORBS1, SORCS2, SORD, SORT1, SOST, SPARC, SPESP1, SPINK1, SPINK2, SPINK5, SPINK6, SPINK8, SPINT1, SPINT2, SPINT3, SPOCK1, SPON1, SPON2, SPP1, SPRED2, SPRR3, SPRY2, SPTLC1, SRPK2, SSC4D, ST13, ST3GAL1, ST6GAL1, STAB2, STAT2, STC2, STK4, STX16, STX4, STX8, STXBP1, SUGP1, SULT1A1, SULT2A1, SUMF1, SUMF2, SUOX, SUSD1, SUSD2, SUSD4, SUSD5, SV2A, SWAP70, TAB2, TACC3, TAFA5, TALDO1, TANK, TARBP2, TBC1D17, TBC1D23, TBCA, TBCC, TCL1A, TDP1, TDRKH, TEF, TEK, TEX101, TF, TFF1, TFF2, TFF3, TFPI, TFPI2, TG, TGFA, TGFB1, TGFB2, TGFBR2, TGFBR3, TGM2, THBD, THBS2, THBS4, THOP1, THPO, THSD1, THTPA, THY1, TIE1, TIGAR, TIGIT, TIMD4, TIMM10, TIMP2, TIMP4, TINAGL1, TIPE2, TJAP1, TLR4, TMED8, TMEM106A, TMEM25, TMPRSS11D, TMPRSS15, TNC, TNF, TNFAIP2, TNFAIP8, TNFRSF10B, TNFRSF10C, TNFRSF11B, TNFRSF12A, TNFRSF13B, TNFRSF13C, TNFRSF14, TNFRSF17, TNFRSF19, TNFRSF1A, TNFRSF1B, TNFRSF21, TNFRSF4, TNFRSF6B, TNFRSF8, TNFRSF9, TNFSF10, TNFSF11, TNFSF12, TNFSF13, TNFSF13B, TNFSF14, TNFSF8, TNR, TNXB, TOP2B, TP53, TP53I3, TPK1, TPMT, TPP1, TPPP3, TPSD1, TRAF2, TRDMT1, TREM2, TREML2, TRIM21, TRIM25, TRIM40, TRIM5, TRIM58, TSC22D1, TSPAN1, TSPAN15, TSPYL1, TTF2, TTR, TWF2, TXN, TXNDC5, TXNDC9, TXNRD1, TYMP, TYRP1, UBAC1, UBE2L6, UNC5D, UROD, UROS, USP28, USP8, UXS1, VAMP5, VAMP8, VASH1, VASN, VAT1, VAV3, VCAM1, VCPKMT, VEGFB, VEGFC, VGF, VIT, VSIG10L, VSIG2, VSIR, VSNL1, VSTM2L, VTCN1, VWA1, VWC2L, VWF, WARS1, WASF1, WASF3, WASHC3, WFDC1, WFDC12, WFDC2, WFIKKN1, WIF1, WNT9A, WWP2, XRCC4, YAP1, YES1, YJU2, YOD1, ZBP1, ZBTB16, ZBTB17, ZFYVE19

Column: Table_1.xlsx-S2-Supplementary_Table_S2_All_results_of_the_preliminary_MR_analysis
Genes (1563): A1BG, AARSD1, ABHD14B, ACAA1, ACADM, ACADSB, ACAN, ACE, ACHE, ACOT13, ACOX1, ACP1, ACP5, ACRBP, ACRV1, ACTA2, ACVRL1, ACY1, ACY3, ACYP1, ADA, ADA2, ADAM12, ADAM8, ADAM9, ADAMTS1, ADAMTS13, ADAMTS15, ADAMTS16, ADAMTS4, ADAMTS8, ADAMTSL2, ADAMTSL4, ADAMTSL5, ADD1, ADGRD1, ADGRE1, ADGRE2, ADGRE5, ADGRG1, ADH1B, ADH4, ADIPOQ, ADM, AFM, AFP, AGER, AGR2, AGRN, AGRP, AGXT, AHCY, AHNAK, AHNAK2, AIF1, AIF1L, AKAP12, AKR1C4, AKR7L, AKT3, ALCAM, ALDH1A1, ALDH5A1, ALPP, AMBN, AMBP, AMFR, AMIGO1, AMOTL2, AMPD3, AMY1A, AMY1B, AMY1C, AMY2A, AMY2B, ANG, ANGPT1, ANGPT2, ANGPTL1, ANGPTL2, ANGPTL3, ANGPTL4, ANGPTL7, ANKMY2, ANPEP, ANXA10, ANXA11, ANXA3, ANXA4, ANXA5, AOC1, AP1G2, AP3B1, APBB1IP, APCS, APEX1, APOA1, APOA2, APOD, APOF, APOL1, APP, APPL2, APRT, ARB2A, AREG, ARFIP1, ARG1, ARG2, ARHGAP25, ARHGAP45, ARHGEF10, ARHGEF5, ARL2BP, ARSA, ARSB, ART3, ART5, ASAH1, ASGR1, ASGR2, ASPN, ASRGL1, ATOX1, ATP5IF1, ATP6V1G2, ATRAID, ATXN10, ATXN2L, ATXN3, AXIN1, AXL, AZU1, B4GALT1, B4GAT1, BACC1, BACH1, BAG3, BAIAP2, BAMBI, BANK1, BCAM, BCAN, BCAT1, BCL2, BCL2L15, BCR, BGLAP, BIN2, BLVRB, BMP6, BMPER, BNIP3L, BOC, BOLA1, BPIFA2, BPIFB1, BPIFB2, BSG, BST2, BTC, BTD, BTN1A1, BTN2A1, C1QA, C1QL2, C1QTNF1, C1QTNF5, C1QTNF6, C1R, C1RL, C1S, C1orf56, C2, C2CD2L, C2orf69, C3, C4BPB, C5, C6orf58, C7, C9, CA1, CA11, CA12, CA13, CA2, CA3, CA4, CACNB3, CACYBP, CALB1, CALB2, CALCA, CALCB, CALCOCO1, CALCOCO2, CAMKK1, CANT1, CAPS, CARHSP1, CASP1, CASP10, CASP3, CASP7, CASP8, CASP9, CAT, CBLIF, CBLN4, CBS, CC2D1A, CCDC50, CCDC80, CCL11, CCL13, CCL17, CCL19, CCL2, CCL20, CCL21, CCL22, CCL26, CCL27, CCL28, CCN1, CCN2, CCN3, CCN4, CCN5, CD101, CD14, CD164, CD177, CD200, CD207, CD209, CD22, CD244, CD27, CD274, CD28, CD2AP, CD300A, CD300C, CD300E, CD300LG, CD302, CD34, CD36, CD38, CD4, CD40, CD46, CD5, CD55, CD58, CD59, CD5L, CD63, CD69, CD7, CD72, CD74, CD79B, CD80, CD83, CD84, CD86, CD8A, CDC27, CDCP1, CDH1, CDH15, CDH2, CDH23, CDH3, CDH5, CDHR1, CDHR2, CDKN1A, CDNF, CDON, CEACAM1, CEACAM16, CEACAM19, CEACAM20, CEACAM5, CEACAM6, CEACAM8, CEBPB, CELA2A, CELA3A, CELSR2, CEMIP2, CEP112, CEP152, CEP170, CEP20, CEP43, CEP85, CERT1, CES1, CES2, CES3, CETN3, CFB, CFD, CFH, CFHR5, CFI, CGA, CGB3, CGB5, CGB8, CHAC2, CHAD, CHCHD10, CHCHD6, CHGA, CHL1, CHLSN, CHMP1A, CHMP6, CHRDL2, CIAPIN1, CILP, CKAP4, CKMT1A, CKMT1B, CLEC11A, CLEC12A, CLEC14A, CLEC1A, CLEC1B, CLEC3B, CLEC4G, CLEC4M, CLEC5A, CLIC5, CLIP2, CLMP, CLSTN2, CLU, CNDP1, CNP, CNPY4, CNTN1, CNTN3, CNTN4, CNTN5, CNTNAP4, COCH, COL15A1, COL18A1, COL1A1, COL24A1, COL3A1, COL4A1, COL5A1, COL6A3, COL9A1, COLEC12, COMMD1, COMP, COMT, COQ7, CPA1, CPA2, CPB1, CPE, CPM, CPOX, CPQ, CPXM1, CR1, CR2, CRACR2A, CRADD, CREG1, CRELD2, CRH, CRIM1, CRIP2, CRNN, CRTAM, CRYBB1, CRYM, CRYZL1, CSF1, CSF1R, CSF2, CSF3, CSF3R, CSPG4, CSRP3, CST3, CST6, CTBS, CTF1, CTRC, CTRL, CTSD, CTSE, CTSF, CTSO, CTSS, CTSV, CTSZ, CWC15, CX3CL1, CXADR, CXCL10, CXCL11, CXCL12, CXCL13, CXCL17, CXCL5, CXCL8, CXCL9, CYB5R2, CYTL1, DAAM1, DAG1, DAPK2, DAPP1, DARS1, DBI, DBN1, DBNL, DCBLD2, DCC, DCN, DCTD, DCTPP1, DCXR, DDAH1, DDC, DDHD2, DDT, DEFA1, DEFA1B, DEFB104A, DEFB104B, DEFB4A, DEFB4B, DGCR6, DHRS4L2, DKK1, DKK3, DKK4, DLL1, DMP1, DNAJA4, DNAJB1, DNAJB14, DNAJB6, DNAJC21, DNAJC6, DNER, DNM1, DNMBP, DNPH1, DOC2B, DOK2, DPEP2, DPP10, DPP4, DPP6, DPP7, DPT, DPY30, DRAXIN, DSC2, DSG2, DSG3, DSG4, DTD1, DTNB, DTX3, DTYMK, DUSP29, DXO, EBAG9, EBI3, ECE1, ECHDC3, ECHS1, ECI2, EDAR, EDDM3B, EDF1, EDIL3, EDN1, EFCAB14, EFEMP1, EFHD1, EFNA1, EGF, EGFL7, EGFLAM, EGFR, EGLN1, EHBP1, EHD3, EIF2AK2, EIF2AK3, EIF4B, EIF4G3, ELN, ELOA, ENAH, ENDOU, ENG, ENO1, ENO2, ENO3, ENPEP, ENPP2, ENTPD2, ENTPD5, ENTPD6, ENTR1, EPGN, EPHA1, EPHA2, EPHA4, EPHB4, EPHB6, EPHX2, EPO, EPPK1, EPS8L2, ERBB2, ERBB3, ERBB4, ERI1, ERMAP, ERN1, ERP44, ESAM, ESM1, ESYT2, EVI5, EXTL1, EZR, F11, F11R, F13B, F2, F2R, F3, FABP1, FABP2, FABP3, FABP4, FABP6, FABP9, FADD, FAM13A, FAM171B, FAM20A, FAM3C, FAM3D, FAP, FAS, FASLG, FBLN2, FBN2, FBP1, FCAMR, FCER1A, FCER2, FCN1, FCRL1, FCRL5, FDX1, FES, FETUB, FGA, FGF21, FGF23, FGFBP1, FGFBP3, FGFR2, FGR, FHIT, FIS1, FKBP1B, FKBP5, FKBP7, FKBPL, FLT3, FLT3LG, FLT4, FN1, FNDC1, FOLH1, FOLR1, FOLR2, FOXJ3, FOXO1, FRZB, FSHB, FST, FSTL1, FSTL3, FTCD, FUCA1, FUOM, FURIN, FXN, FXYD5, GAL, GALNT10, GALNT2, GALNT3, GALNT5, GALNT7, GART, GAS2, GAS6, GATD3, GBP1, GBP2, GCLM, GCNT1, GDF15, GDNF, GFAP, GFER, GFRA1, GFRA2, GFRA3, GFRAL, GGACT, GGCT, GGH, GGT1, GGT5, GHRL, GIMAP8, GIP, GIPC2, GIPC3, GIT1, GLB1, GLO1, GLRX5, GLT8D2, GMFG, GMPR2, GNAS, GNPDA1, GNPDA2, GOLGA3, GOLM2, GORASP2, GOT1, GP1BA, GP1BB, GP2, GP5, GP6, GPA33, GPC1, GPHA2, GPIHBP1, GPNMB, GPR158, GPR15LG, GPRC5C, GRAP2, GRHPR, GRIK2, GRK5, GRN, GRP, GRPEL1, GSN, GSR, GSTA1, GSTA3, GSTP1, GUCA2A, GUSB, GZMA, GZMB, GZMH, HAGH, HAVCR2, HBEGF, HBQ1, HCLS1, HDGFL2, HEBP1, HEG1, HEXIM1, HGF, HGFAC, HIP1, HIP1R, HLA-E, HMBS, HMOX1, HMOX2, HPCAL1, HPGDS, HPSE, HRC, HS1BP3, HS3ST3B1, HS6ST1, HSPA1A, HSPA2, HSPB6, HSPG2, HYAL1, HYOU1, ICAM1, ICAM2, ICAM3, ICAM4, ICOSLG, IDI2, IDO1, IFI30, IFIT3, IFNAR1, IFNG, IFNGR1, IFNL1, IFNLR1, IGDCC4, IGF1R, IGF2R, IGFBP1, IGFBP2, IGFBP4, IGFBP6, IGFBP7, IGFBPL1, IGHMBP2, IGSF21, IGSF3, IGSF8, IGSF9, IL10, IL10RA, IL12RB1, IL15RA, IL16, IL17C, IL17D, IL17F, IL18, IL18BP, IL19, IL1R1, IL1RN, IL20RB, IL22, IL22RA1, IL27, IL32, IL36A, IL36G, IL36R, IL4R, IL5RA, IL6ST, IL7, IMMT, IMPA1, ING1, INHBB, INPP1, INPP5D, INSL4, INSL5, IPCEF1, IQGAP2, ISLR2, ISM1, IST1, ITGA11, ITGA5, ITGA6, ITGAM, ITGAV, ITGB2, ITGB5, ITGB6, ITGB7, ITGBL1, ITIH1, ITIH3, ITIH4, ITIH5, ITPR1, JAM2, JAM3, JPT2, KAZALD1, KDR, KEL, KHK, KIAA0319, KIFBP, KIR2DL3, KIRREL2, KIT, KITLG, KLK11, KLK13, KLK14, KLK3, KLK4, KLK6, KLK7, KLK8, KLKB1, KLRD1, KLRF1, KRT18, KRT19, KRT5, KYAT1, KYNU, LACRT, LAG3, LAMA4, LAMP1, LAMP3, LAP3, LAT, LAT2, LATS1, LAYN, LBP, LCAT, LDLRAP1, LEP, LEPR, LGALS1, LGALS3BP, LGALS4, LGALS7, LGALS7B, LGALS8, LGALS9, LGMN, LHB, LHPP, LIFR, LILRA5, LILRB4, LIPF, LMNB1, LMNB2, LMOD1, LONP1, LPCAT2, LPL, LPO, LRCH4, LRIG3, LRPAP1, LRRC25, LRRC38, LRRFIP1, LRTM2, LSP1, LTA4H, LTB, LTBP2, LTBP3, LTBR, LUZP2, LXN, LY6D, LY96, LYAR, LYPD3, LYPD8, LYSMD3, LYVE1, LYZL2, LZTFL1, MAD1L1, MAMDC2, MAMDC4, MAN1A2, MANF, MAP2, MAP2K1, MAP4K5, MAPK13, MAPK9, MAPKAPK2, MARCO, MARS1, MASP1, MATN2, MAVS, MAX, MB, MCAM, MCEE, MCEMP1, MCFD2, MDH1, MDK, MECR, MEGF10, MEGF11, MEGF9, MELTF, MEP1A, MEPE, MERTK, MESD, METAP1D, MFAP4, MFGE8, MGLL, MGMT, MIA, MICALL2, MIF, MILR1, MINDY1, MINK1, MITD1, MLN, MME, MMP1, MMP10, MMP8, MMP9, MMUT, MNDA, MOCS2, MOG, MPHOSPH8, MPI, MPO, MRC1, MSR1, MSRA, MTHFD2, MTR, MTUS1, MUC13, MUC16, MUC2, MVK, MXRA8, MYBPC2, MYO9B, MYOC, MYOM2, MYOM3, MZB1, NAA80, NADK, NAGA, NAGK, NAGPA, NAP1L4, NAPRT, NBL1, NCAM1, NCAN, NCR1, NCR3LG1, NCS1, NECTIN2, NECTIN4, NELL1, NELL2, NEO1, NEXN, NFASC, NFATC1, NFE2, NFKB1, NFKBIE, NFU1, NHERF2, NHLRC3, NID1, NINJ1, NIT1, NIT2, NME3, NMNAT1, NOMO1, NOS1, NOS2, NOS3, NOTCH1, NOTCH2, NOTCH3, NPC2, NPDC1, NPHS1, NPL, NPPB, NPPC, NPTX1, NPTX2, NPTXR, NRCAM, NRP1, NRP2, NRTN, NSFL1C, NT5C, NT5C3A, NTF3, NTRK2, NTRK3, NUB1, NUCB2, NUDT16, NUDT2, NUDT5, NUMB, NXPH3, OCLN, ODAM, OGA, OGFR, OLR1, OMD, OMG, OMP, OPLAH, OPTC, ORM1, OSTN, OTOA, OXCT1, P4HB, PACS2, PADI2, PADI4, PAFAH2, PAG1, PALM, PALM2AKAP2, PAM, PAMR1, PAPPA, PARD3, PARK7, PARP1, PAXX, PBXIP1, PCBD1, PCBP2, PCDH1, PCDH12, PCDH17, PCDH7, PCDH9, PCDHB15, PCOLCE, PCSK7, PCSK9, PDCD1, PDCD5, PDE5A, PDGFC, PDGFRA, PDIA3, PDIA4, PDIA5, PDLIM7, PDZD2, PEAR1, PEBP1, PECR, PENK, PEPD, PER3, PFKFB2, PGA4, PGD, PGLYRP1, PGLYRP4, PHACTR2, PHLDB1, PHYKPL, PI16, PI3, PIBF1, PIGR, PIK3AP1, PIK3IP1, PKD1, PKD2, PKLR, PKN3, PLA2G10, PLA2G15, PLA2G1B, PLA2G4A, PLA2G7, PLAT, PLAU, PLAUR, PLCB2, PLEKHO1, PLG, PLIN3, PLPBP, PLSCR3, PLTP, PLXDC1, PLXDC2, PLXNA4, PMM2, PMS1, PMVK, PNLIPRP1, PODXL, PODXL2, POMC, PON3, POSTN, PPCDC, PPIE, PPL, PPM1F, PPP1R14A, PPP1R14D, PPP2R5A, PRAP1, PRDX1, PRDX2, PRDX3, PRDX5, PRDX6, PRELP, PRG2, PRG3, PRKAB1, PRKAR2A, PRKD2, PRKG1, PRND, PROC, PROCR, PROK1, PRRT3, PRSS2, PRSS22, PRSS27, PRSS8, PRTG, PRTN3, PSAP, PSMD9, PSME1, PSME2, PSMG4, PSRC1, PSTPIP2, PTGDS, PTGES2, PTGR1, PTH1R, PTK7, PTPRB, PTPRC, PTPRF, PTPRK, PTPRM, PTPRN2, PTPRR, PTPRS, PTPRZ1, PTS, PTX3, PVALB, PXDNL, PYDC1, PYY, PZP, QDPR, QPCT, QSOX1, RAB11FIP3, RAB2B, RAB44, RAB6A, RABEP1, RABEPK, RABGAP1L, RALB, RALY, RAPGEF2, RARRES2, RASSF2, RBKS, RBM17, RBP1, RBP2, RBP7, RBPMS2, RECK, REEP4, REG1A, REG1B, REG3A, REG3G, REG4, RELT, REN, RET, RETN, RGMA, RGMB, RIDA, RIGI, RILPL2, RLN2, RNASE1, RNASE3, RNASE4, RNASE6, RNASEH2A, RNASET2, RNF149, RNF43, ROBO1, ROBO2, ROBO4, ROR1, RPE, RRM2, RRM2B, RSPO1, RSPO3, RTBDN, RTN4IP1, RTN4R, RWDD1, S100A11, S100A12, S100A13, S100A16, S100A3, S100A4, S100P, SAA4, SAMD9L, SAT2, SAXO6, SCAMP3, SCARA5, SCARB2, SCARF1, SCARF2, SCG2, SCGB1A1, SCGB3A1, SCGB3A2, SCGN, SCLY, SCP2, SCPEP1, SCRN1, SCT, SDC1, SDCCAG8, SDHB, SEL1L, SELE, SELENOP, SELL, SELP, SELPLG, SEMA3F, SEMA4D, SEMA6C, SEMA7A, SEPTIN8, SEPTIN9, SERPINA1, SERPINA3, SERPINA5, SERPINA6, SERPINA9, SERPINB1, SERPINB5, SERPINB6, SERPINB9, SERPINC1, SERPIND1, SERPINE1, SERPINF1, SERPINF2, SERPING1, SERPINH1, SERPINI1, SERPINI2, SESTD1, SETMAR, SEZ6, SEZ6L, SEZ6L2, SF3B4, SFRP1, SFRP4, SFTPA1, SH2B3, SH3BP1, SH3GLB2, SHBG, SHH, SHISA5, SHPK, SIAE, SIGLEC1, SIGLEC10, SIGLEC6, SIGLEC7, SIL1, SIRT2, SKAP1, SLA2, SLAMF1, SLAMF6, SLC16A1, SLC27A4, SLC39A14, SLC4A1, SLIT2, SLITRK1, SLITRK6, SLMAP, SLURP1, SMAD3, SMARCA2, SMOC1, SMOC2, SMPD1, SMPD3, SNAP25, SNAP29, SNED1, SNX15, SNX18, SNX9, SOD1, SOD2, SOD3, SORBS1, SORCS2, SORD, SORT1, SOST, SPARC, SPESP1, SPINK1, SPINK2, SPINK5, SPINK6, SPINK8, SPINT1, SPINT2, SPOCK1, SPON1, SPON2, SPP1, SPRED2, SPRR3, SPRY2, SPTLC1, SRPK2, SSC4D, ST13, ST3GAL1, ST6GAL1, STAB2, STAT2, STC2, STK4, STX16, STX4, STX8, STXBP1, SUGP1, SULT1A1, SULT2A1, SUMF2, SUSD1, SUSD2, SUSD4, SUSD5, SV2A, SWAP70, TAB2, TACC3, TAFA5, TALDO1, TANK, TARBP2, TBC1D17, TBC1D23, TBCA, TBCC, TCL1A, TDP1, TDRKH, TEF, TEK, TEX101, TF, TFF1, TFF2, TFF3, TFPI, TFPI2, TG, TGFA, TGFB1, TGFB2, TGFBR2, TGFBR3, TGM2, THBD, THBS2, THBS4, THOP1, THPO, THSD1, THTPA, THY1, TIE1, TIGAR, TIGIT, TIMD4, TIMM10, TIMP2, TIMP4, TIPE2, TJAP1, TLR4, TMED8, TMEM106A, TMEM25, TMPRSS11D, TMPRSS15, TNC, TNF, TNFAIP2, TNFAIP8, TNFRSF10B, TNFRSF10C, TNFRSF11B, TNFRSF12A, TNFRSF13B, TNFRSF13C, TNFRSF14, TNFRSF17, TNFRSF19, TNFRSF1A, TNFRSF1B, TNFRSF21, TNFRSF4, TNFRSF6B, TNFRSF8, TNFRSF9, TNFSF10, TNFSF11, TNFSF12, TNFSF13, TNFSF13B, TNFSF14, TNFSF8, TNR, TNXB, TOP2B, TP53, TP53I3, TPK1, TPMT, TPP1, TPPP3, TPSD1, TRAF2, TRDMT1, TREM2, TREML2, TRIM21, TRIM25, TRIM40, TRIM5, TRIM58, TSC22D1, TSPAN1, TSPAN15, TSPYL1, TTF2, TTR, TWF2, TXN, TXNDC5, TXNDC9, TXNRD1, TYMP, TYRP1, UBAC1, UBE2L6, UNC5D, UROD, UROS, USP28, USP8, UXS1, VAMP5, VAMP8, VASH1, VASN, VAT1, VAV3, VCAM1, VCPKMT, VEGFB, VEGFC, VGF, VIT, VSIG10L, VSIG2, VSIR, VSNL1, VSTM2L, VTCN1, VWA1, VWC2L, VWF, WARS1, WASF1, WASHC3, WFDC1, WFDC2, WFIKKN1, WIF1, WNT9A, WWP2, XRCC4, YAP1, YES1, YJU2, YOD1, ZBP1, ZBTB16, ZBTB17, ZFYVE19
